Paper: PMC11213042
Gene lists read by software from the paper's tables and supplementary files (Rummagene). Names were converted to human gene symbols, whatever the organism studied; row order is not kept.

Column: nihpp-2024.06.17.24308897v1.nxml-Table_1-Nearestgene
Genes (15): TIAM2, BATF, IL6, CHD7, CD52, NDUFV1, IL22RA2, ALPK2, IL6ST, STRADB, ITK, NAB1, RAD52, PGS1, CDK1

Column: nihpp-2024.06.17.24308897v1.nxml-Table_1-Open_TargetsV2G
Genes (15): PPIL3, STEAP1B, ANK3, IL22RA2, UBXN11, ANKRD55, GLS, CHD7, BATF, WNK1, ALPK2, SOCS3, SCAF8, GSTP1, ITK

Column: media-1.xlsx-SupplTable3-Unnamed_13
Genes (89): ARRDC1, FOSL2, GLS, ADO, IL22RA2, EXOC2, AQP7, MAP3K14, SANBR, CHD7, GATA3, GSTM3, CREB5, CD84, IL7R, PTK2, TRIB1, AHI1, LRRC32, BCAS1, UBAC2, IL33R, CLEC4F, ITK, IL2RA, ID2, NDFIP1, SOCS3, DDX6, ANK3, CYP24A1, ZBTB10, NSMCE1, BATF, SPMIP7, TATDN3, SPSB1, ANKRD55, IL13, CEBPG, RMP64, BLTP1, RTEL1, STAT6, TRAF3, WNK1, CCR4, BACH2, RERE, RAB5C, NUSAP1, BHLHE40, EFEMP2, FADS2, CCR7, CA14, IL1B, PPIL3, MMP3, RORA, PRR5L, PLXNC1, FOXP1, KISS1R, MFN2, IL6R, GNGT2, SAXO6, INPP5D, CLEC16A, BCL2L11, GSTP1, KDELR2, SATB1, SIK3, PTPA, MERTK, ALPK2, HLA-DRB1, UBXN11, CSF2RB, FAM177A1, ACTL9, NLRP10, SCAF8, ETS1, RGS14, RSPH3, RUNX3

Column: media-1.xlsx-SupplTable3-Unnamed_14
Genes (98): ZNF652, ARFRP1, SATB1, FASLG, CD207, FEN1, ITPKA, SPMIP7, LRRC32, AHI1, ETS1, FOSL2, NDUFV1, TRAF3, MIIP, SLC9A4, AQP3, PRKCQ, EPS8L3, ARRDC1, GPR183, CXCR5, CSF2RB, SLC7A10, ADO, IL7R, IL31, PGS1, IL22, CD52, OVOL1, RGS14, BATF, BACH2, SPSB1, IL2RA, DAGLB, TRIB1, FOXP1, GATA3, BHLHE40, PRORP, NLRP10, ITK, CREB5, IRF4, MMP3, FLG, PRR5L, NDFIP1, CYP24A1, NSMCE1, SPATA32, TIAM2, GAL3ST2, SMARCE1, AGO2, LRP1, CDK1, RAD52, ACOXL, ANAPC1, ZBTB10, BATF3, IL37, BLTP1, STAT3, RUNX3, PTPA, ATG16L1, CCR4, NAB1, APOA1, ARID3A, IL22RA2, ALPK2, BCAS1, OR9K2, SOCS1, RERE, CIART, STRADB, OTULIN, SLC25A46, IL6ST, RORA, ID2, HLA-DRB1, CCDC80, SHE, PLXNC1, SLAMF6, CHD7, IL6, TAGAP, IL13, REL, ACTL9

Column: media-1.xlsx-SupplTable3-Unnamed_15
Genes (37): SLAMF1, GLB1, ADO, MLXIP, MAP3K14, RORA, BACH2, ITK, APH1A, FOSL2, SIK3, TAGAP, NSMCE1, ZBTB10, EXOC2, TRIB1, PRKCQ, RORC, OTULINL, FOXP1, PLXNC1, RGS14, TNFRSF8, TRAF3, H6PD, ETS1, CD207, BATF, GATA3, RUNX3, BHLHE40, AHI1, NAB1, IL22RA2, CREB5, INPP5D, IL6R

Column: media-1.xlsx-SupplTable3-Unnamed_16
Genes (28): PTPA, TRAF3, ARID3A, CREB5, PRR5L, BACH2, TNFSF4, IL22, FOSL2, ETS1, DDX6, RUNX3, WNK1, ZNF365, SATB1, FOXP1, ALPK2, STAT6, RERE, NDFIP1, ACOXL, ZNF652, SLAMF1, SCAF8, CSF2RB, BATF3, PLXNC1, NAB1

Column: media-1.xlsx-SupplTable3-Unnamed_23
Genes (40): CSF2RB, IL13, D2HGDH, FCER1G, HLA-DQA1, FLG, CYP24A1, ZDHHC12, RUNX3, PPP2R3C, GLB1, BHLHE40, IL2RA, ZBTB10, TESPA1, ACTL9, OVOL1, KDELR2, MMP12, AGO2, TRIB1, ZNF652, ARRDC1, OTULINL, FOXP1, ETS1, ARID3A, AQP3, IL7R, BATF3, BACH2, IL18RAP, IL6R, PRR5L, CD207, PLXNC1, CLEC16A, INPP5D, ZNF365, CXCR5

Column: media-1.xlsx-SupplTable3-Unnamed_26
Genes (43): GLB1, MERTK, PLXNC1, CSF1, RUNX3, SIK3, CD200R1, SRP54, TRIB1, IL6R, RGS14, CAMK4, IL22, SLC22A5, BACH2, CCR7, STAT3, AQP3, TAGAP, DCAKD, TRAF3, BLTP1, NEU4, IL7R, GNGT2, MMP12, CSF2RB, ID2, CREB5, CERS4, DDX6, RERE, IL2RA, AGO2, TNFRSF1B, RMI2, OTULINL, CD207, CTSS, RTEL1, IL18RAP, MAP3K11, ZBTB10

Column: media-1.xlsx-SupplTable3-Unnamed_33
Genes (39): PLXNC1, CIITA, ITK, PKN3, BACH2, RORA, PRR5L, EFTUD2, STAT5B, EXD3, GLB1, RORC, NFILZ, LRRC43, UBAC2, FOXP1, SBNO2, IL2RA, CEP85, TMEM232, GATA3, EXD1, NEDD4L, RERE, ZBTB39, ATG3, OTULINL, RCOR1, NSMCE1, P4HA2, IL1B, THAP4, INPP5D, TNFRSF8, TESPA1, IPCEF1, SCYL1, IL6R, AHI1

Column: media-1.xlsx-SupplTable5-Unnamed_2
Genes (18): CGN, SLC22A4, HELZ2, TESPA1, HRNR, IL33R, THEM5, IL7R, RTEL1, SIK3, TNP2, TCHH, SPMIP7, SLC2A4RG, FLG, CD63, LCE1D, AP5B1

Column: media-1.xlsx-SupplTable5-Unnamed_7
Genes (19): TCHH, RTP5, SLC2A4RG, CD63, FLG, SIK3, LCE1D, HRNR, TNFRSF6B, IL7R, TNP2, SLC22A4, SPMIP7, AP5B1, THEM5, TESPA1, CGN, IL33R, HELZ2

Column: media-1.xlsx-SupplTable7-Unnamed_2
Genes (260): TRAF3, SLC25A45, KIAA2013, TGFA, IL13, LRRC43, PDE7B, ZNF839, NOP16, RGS14, DSCAML1, PSME3, FMNL1, CD207, ITK, CAPSL, PSMA6, ACOXL, ARID3A, NUP107, UBXN11, CLIP1, ALPK2, ALDH8A1, NSD1, NUP210L, ATF7IP2, BACH2, RBM17, DGAT2, SLC22A5, RPRD2, CAMK4, ANKRD54, MASP2, CDC42BPB, NCF4, DCTN2, CLEC16A, EGR2, IL4R, NDFIP1, CD84, CAVIN1, PLXNC1, DNM1, INPP5D, COA8, PTP4A3, TNFSF4, SRP54, ANK3, B3GAT3, NADK2, TDRD10, ATP8B2, ZNF652, CSF2RB, PSD4, PAX8, BCL2L11, GTPBP8, ZFYVE19, MDM2, FADS3, IL2RB, PIP5K1A, AQP3, LIME1, LRRC32, CA14, PHOSPHO1, INTS15, PRORP, ZNF346, MIIP, SLC27A3, CCDC32, TNFSF18, D2HGDH, ACER3, REL, RAD52, GRID2IP, GAL3ST2, CEP85, LMBRD2, PEPD, MUS81, NAALADL1, AP5B1, CIART, LMAN2, GPN1, RMP64, IL6ST, CYP24A1, ZBTB10, CRAT, AQP7, DNAJC17, PEX13, FEN1, NAGK, ZFYVE21, CD52, CLYBL, UBAC2, VAX2, RORA, RERE, SLC2A4RG, TMEM232, MXD3, STAT5A, MLXIP, NSMCE1, AHI1, DAGLA, TMEM258, KANSL1, EIF3D, EFEMP2, GPR107, SLC35B1, NDUFS2, RTEL1, ADAD1, BBS1, PRKCQ, C1orf54, ITPKA, SCAF8, BSG, ARFRP1, MFN2, SHE, IL6R, IL33R, IL36G, TOP2A, FGFR4, MRPL49, SATB1, PLOD1, BAG1, IL22RA2, IL22, DYNC2H1, NMT1, NAB1, GPR183, IL18R1, DOLPP1, IL7R, AMN, GNGT2, NHLH1, PTPA, OVOL1, IL36R, TNFRSF8, RABGAP1L, IL15RA, GLS, MPZL3, P4HA2, ZNF562, ANKRD55, DTYMK, GPR18, SLC9A4, IL1R1, SIPA1, MYRF, SET, PCSK7, RTF1, CREB5, ZNF385C, CHP1, PDCD1, NEU4, CTSS, SPMIP7, ZDHHC4, ETS1, TARS2, MRPS21, BHLHE40, H6PD, PHLDB1, EHBP1L1, GDF9, RCAN3, CXCR5, CASQ1, KDM8, PCDH1, ZNF593, SIK3, PLEKHO1, NOL6, CD200R1, SNAP23, RAB3IL1, IL18RAP, CHRAC1, FADS2, SCAMP3, SPSB1, KIF3A, ATG4B, FAM177A1, SMARCE1, MAPT, KDELR2, SIDT2, AGO2, FOSL2, PARK7, CEBPA, RUNX3, COXFA4L2, TM9SF2, WNK1, PTK2, IL1A, FAM240C, ENO1, ECM1, ZGPAT, GLB1, PLEKHM1, MMP12, ING5, HELZ2, DYNC1H1, NUSAP1, SH3BGRL3, DDX6, PUS10, SLC2A5, TNFRSF6B, STMN3, OIP5, MAP3K14, STAT3, IL2RA, TRAK2, BCAS1, PPP2R3C, EMSY, BATF, LTK, ZBTB46, CCR7, FADS1, MMP3, CSF2

Column: media-1.xlsx-SupplTable8-Unnamed_1
Genes (424): NUSAP1, ARID3A, TNFSF4, SIPA1, PSD4, MLXIP, ATP8B2, ZNF652, LRP1, TIAM2, OR9K2, IL18R1, PTK2, CHD7, ZBTB46, ZBTB10, ZNF346, UCKL1, RABGAP1L, CAPSL, STMN3, CRAT, ANKRD54, IRF4, CRCT1, PRELID1, NDUFV1, MAPT, HLA-B, SRP54, EXOC2, TNFSF18, BBS12, SNX32, TOP6BL, CD63, FNIP1, PRPF3, ZNF365, COMMD9, KANSL1, GPN1, AQP3, SLC25A45, SPEF2, NCSTN, RELA, NCR3, THAP12, SLAMF1, NOP16, CCR7, KDELR2, EFEMP2, RTEL1, PRORP, MASP2, IL6, RGS14, NFKBIL1, IL33R, WNK1, APOA1, LIME1, FASLG, IL22RA2, RCAN3, CEBPA, CIART, PACS1, MEIKIN, ANK3, RAB5C, ANKRD55, ACSL6, DEXI, LCE1D, ING5, CSF2RB, D2HGDH, GNGT2, CD207, PRRT1, ABHD16B, IL31, IL5, DAGLA, SPATA32, ALPK2, TM9SF2, DGAT2, PLXNC1, TRIB1, GMEB2, LMBRD2, SLC22A4, KISS1R, EIF3D, NOL6, PGS1, IL1A, IL6ST, MRPL49, AHI1, NCF4, MFN2, MICA, AP5B1, INPP5D, TATDN3, SIK3, NAB1, P4HA2, AGO2, GDF9, HSPA1L, CEP85, SPRR2F, IL2RB, NDUFS2, ADO, GPR18, MERTK, BATF3, DYNC2H1, FLVCR2, DDX6, BCL2L11, DAGLB, MICB, SLC27A3, PPT2, CNTNAP1, NAGK, GAL3ST2, PEPD, CDK1, STAT5A, NUP210L, ATF7IP2, PARK7, KIF3A, BLTP1, FEN1, IL21, PUS10, CDC42BPB, LTK, TBC1D5, RAB1B, INTS15, CAMK4, GTPBP8, IL3, GLB1, PSME3, PSORS1C2, REL, KRT222, COXFA4L2, IL4R, SATB1, MDM2, DYNC1H1, IL7R, ARFRP1, SH3BGRL3, SLC34A1, IL2, TCHH, EHBP1L1, HLA-DMA, MUS81, RORA, PTP4A3, RAB3IL1, OTULINL, PCDH1, SCAF8, IL13, FADS2, TMEM232, ZFYVE21, EMSY, STAT6, THEM5, IL4, MYRF, CA14, ID2, CCHCR1, CGN, SLC22A5, PAX8, FKBPL, CLEC16A, PCNX3, PAFAH1B2, PEX13, ANAPC1, EPS8L3, ZDHHC4, CLIP1, FMNL1, PRKCQ, RAD50, MAP3K11, TAGAP, RORC, ECM1, ACTL9, NHLH1, COA8, PPIL3, ATG16L1, DSCAML1, CHRAC1, ZFYVE19, CDC42SE2, PIP5K1A, GRID2IP, SHE, DNM1, MMP12, MAP3K14, ZNF562, IL26, GSTM3, TCF19, PDE7B, FAM177A1, ALDH8A1, SKIC2, TRAF3, CYP21A2, CTSS, IL2RA, IL36A, RNASEH2C, NDFIP1, CXCR5, CLEC4F, ACER3, C6orf15, CFL1, AMN, SLC35B1, CEBPG, C1orf54, NEU4, SANBR, PDCD1, CCDC80, NADK2, ZNF593, RAD52, TNF, NSMCE1, RBM17, HRNR, IL1R1, OVOL1, IL36G, IL37, TSBP1, FAM240C, NELFE, DDX39B, STAT5B, GSTP1, TDRD10, C2, IL18RAP, BACH2, KPRP, BHLHE40, CYP24A1, SLC25A46, RMI2, GPSM3, CTSF, ADAD1, ZGPAT, CD84, PBX2, FLG, ITK, BBS1, OTULIN, DOLPP1, IL22, ATF6B, PPP2R3C, BATF, TNP2, SNAP23, SPRR2E, EHMT2, RPRD2, NLRP10, AGER, CREB5, PDLIM4, RAPGEF6, STAT3, FLG2, BAG1, HLA-DOB, PTPA, S100A11, TMEM258, DCTN2, GPR107, RSPH3, CCR4, MXD3, STEAP1B, LCE1C, RERE, TNFRSF8, H6PD, GATA3, OPRL1, ENO1, CCNI2, TMPPE, KIAA2013, CD52, LKAAEAR1, APH1A, SEPTIN8, SPMIP7, GLS, FADS1, POU5F1, DTYMK, CSF2, MMP3, RMP64, HELZ2, SMARCE1, IL36R, SLAMF6, SET, TNFRSF6B, LSM2, LMAN2, NOTCH4, SLC2A4RG, SPSB1, FOXP1, IL15RA, TRAK2, ATG4B, CASQ1, UBAC2, FIBP, PSMA6, SOCS3, KDM8, LST1, STRADB, GPR183, RTF1, RNF5, MIIP, IER5L, ZNF385C, EGFL8, WHR1, FADS3, KAT5, COPA, RUNX3, TESPA1, BCAS1, PHOSPHO1, PRR5L, TARS2, LCE5A, SOCS1, AQP7, PLEKHM1, FOSL2, SIDT2, TOP2A, IL1B, UGT3A1, ITPKA, HLA-DQA1, SCAMP3, CCDC32, ST3GAL3, CHP1, FGFR4, ARRDC1, NAALADL1, ACOXL, LRRC32, SLC9A4, MRPS21, PHLDB1, ZNF839, NMT1, PLOD1, CAVIN1, HLA-DRB1, DNAJC17, RTP5, DXO, AGPAT1, OIP5, HLA-DRA, SAXO6, CHAC1, PCSK7, SLC7A10, PLEKHO1, IL6R, CD200R1, UBXN11, TNXB, ETS1, NUP107

Column: media-1.xlsx-SupplTable11-Unnamed_7
Genes (152): GSAP, SLC39A8, FAM76B, PRKCQ, REL, SLC25A46, JAK1, DLGAP1, IL1B, RORA, LRP1B, STAT6, SUFU, NFATC2, FCER1G, ZBTB7B, GGNBP2, SMAD7, SLC15A2, PRDX1, ITPR3, MSMB, IL4R, IL6R, TEF, MLF2, BNC2, SGF29, TLR1, RANBP6, RAI1, TNFRSF18, ARRDC1, TNFRSF8, SPPL3, OTUD7B, WDPCP, INPP5D, PTPRK, ATXN2, PHF19, ACVRL1, ZNF800, FOSL2, AHI1, STARD6, LCLAT1, ABO, CD28, ZDHHC12, NFILZ, PITPNM2, ITPKB, HLA-DQA1, ADAD1, SUOX, TESPA1, MLN, SIK1, POLI, FOXO1, ZBTB38, OTULINL, PLCL1, IL7R, ALOX15, SPEF2, CD247, CSF2RB, IKZF2, HLA-DRB1, RORC, EYA2, ANKRD16, H4C3, TASOR, TNFRSF11A, MICB, OCA2, NFKB1, BACH2, ZNF217, SPSB1, HLA-DMB, CARD11, LRRC43, ZBTB46, ZNF652, EVI5, D2HGDH, ITGB8, PRR5L, RUNX3, RUNX1, IL18R1, RAD51B, CBLN1, ICAM5, PTPRC, CCDC88B, ANAPC1, TNFAIP8, NDFIP1, SPRR2E, ARHGAP15, HLA-DQB1, PRDM16, LPP, SMAD4, TNFSF4, TNFAIP3, JAZF1, GLB1, CFHR4, IQGAP1, DNMT3A, RMI2, PSMA6, DIAPH1, IL2RA, SLC35D1, CCHCR1, RIN3, BATF3, HLA-DPB1, FGD2, NEK6, GSDMA, CLEC16A, NOS3, COL15A1, SMG6, TBC1D14, TTC33, TTC28, PPCDC, SLAMF1, BLTP1, OVOL1, PLXNC1, JAK2, CD200R1, TRAF3, UBE2E2, ANKRD46, RERE, CAVIN1, SMAD3, PRORP, ZBTB1, IL22, RIT1

Column: media-1.xlsx-SupplTable14-Unnamed_9
Genes (53): CXCR5, FOXP1, BHLHE40, OTULINL, BACH2, CLEC16A, STAT6, ZBTB10, ARID3A, DSC1, FLG, HLA-DQA1, CD207, TRIB1, D2HGDH, IL6R, IL2RA, CYP24A1, OVOL1, TESPA1, ETS1, AGO2, RYBP, ZDHHC12, IFT140, PRR5L, IL18RAP, IL7R, CSF2RB, ARRDC1, B3GNT7, DNMT3A, KCNK5, SERPINB7, BATF3, PPP2R3C, GLB1, ACTL9, AQP3, KDELR2, RUNX3, LCLAT1, FCER1G, IL13, TRMT10C, MMP12, ZNF652, CARD11, HLA-B, INPP5D, PHF19, ZNF365, PLXNC1

Column: media-1.xlsx-SupplTable15-Unnamed_9
Genes (69): AGO2, CREB5, CSF2RB, CAMK4, ZBTB10, PRKCQ, S100A12, CTSS, IL6R, LRRC32, CD200R1, TAGAP, GLB1, RMI2, IL22, SRP54, GNGT2, AQP3, PRR5L, IL7R, DCAKD, IL2RA, RERE, FLG, RPS26, TNFSF4, TNFRSF1B, ERGIC1, CSF1, NEU4, RORC, S100A9, MAP3K11, AGER, BLTP1, ADO, STAT3, SLC22A5, ATF6B, TRIB1, MERTK, BACH2, PLXNC1, CD207, MMP12, FLI1, NR4A3, S100A7, OTULINL, DDX6, RUNX3, SIK3, PTPN2, ID2, RGS14, GPR132, IL15, RTEL1, DOK2, TRAF3, SATB1, CCR7, IL18RAP, HLA-DRA, CDC42SE2, TNF, LYRM7, TBX21, CERS4

Column: media-1.xlsx-SupplTable16-Supplemental_Table_16_Coding_Variants_reported_to_be_associated_with_AD_in_literature
Genes (16): NOTCH4, TNXB, TYK2, IL4R, RPTN, CD200R1, FLG, IL6R, LRRC32, SLC9A4, IL33R, DUSP1, IL13, JAK1, JAK2, DOK2

Column: media-1.xlsx-SupplTable17-Unnamed_1
Genes (1813): CFAP91, SLAMF1, CTSC, S100A11, G0S2, IL20RA, WNT2B, CARHSP1, CROCC2, TBATA, KCTD17, ALDH1L1, NOVA1, ZNF677, CCL13, KCNV1, RAET1G, GPR149, MUC20, APOL6, AFAP1L2, ABCB11, NABP1, DHRS9, SCNN1D, EMX2, PAQR4, PON3, FCMR, COL4A4, NLRP3, LRP8, SEMG2, CDC20, CD3D, SFRP2, LRRC19, LIF, ZNF536, PKDREJ, H3C11, BMAL2, DCC, THRSP, PACRG, FCER2, HK3, CIMAP1B, CFAP99, GLYAT, PITX1, ZNF221, ANGPTL4, TMPRSS11D, KRT77, SMOX, IL4R, SYT9, GLIPR1L2, ZNF254, LGALS3BP, ZNF559-ZNF177, PI16, NCAM1, LHCGR, CXorf65, HAPLN3, SPINK1, GALNT15, SCEL, PSG2, ICAM1, ELF5, TNNC1, CYP2J2, SASH3, CEMIP, FPGT-TNNI3K, LRRC55, TIGAR, WFIKKN2, CYP2C9, IFIT3, FADS1, PADI3, PITPNC1, NLGN4X, WNT7A, TCN1, APOC1, PLA1A, BCL3, CA9, HAND2, MMP10, SLC35D3, GPR183, NAP1L2, ADA2, SLC30A2, OASL, MYD88, ATP12A, GJA5, CFAP45, PSMB10, ARFGEF3, PABPC4L, ACADL, EPSTI1, CDH2, CD226, RGS7BP, RNF222, NR4A1, ZNF831, HGD, CCDC172, MAP3K14, AIF1L, AGR3, SLC26A6, CFAP251, SORCS2, ADGRF1, NES, ZNF90, FUT7, SLC9A2, IGFL1, ZNF491, SH2D2A, SP8, PARP15, ALPL, SYNE1, PIEZO2, TMT1B, NDNF, MICB, HTR4, SYDE2, FIBIN, EPCIP, BEX1, KIF20A, ISG20, CCNE1, LRRC20, PPP1R3C, KCNK2, NAP1L3, FAM241B, TFEC, NUTM1, CHRDL2, PYGL, CRNN, FAM90A20, OAS1, CD274, AGAP2, CD300LB, TAS2R5, B3GNT6, CD80, KRT15, AJM1, IL7R, CD7, TRPM3, UNC13D, CPNE9, EDA, THY1, FGFBP2, MYO3A, LCE1B, TRAM1L1, PRKCQ, SPECC1, NOG, KLHDC7B, UBE2S, C5AR2, CXCL10, IL6, GLDN, GDF7, CCNB1, RIMS3, BRINP2, KLK10, HTR7, S100A2, AREG, TNFSF11, SLC2A3, MMP12, NELL2, DHFR, CD38, PI3, AFF2, IKZF3, RBM11, PARVG, ANKFN1, TPPP, PTPRR, OPCML, MROH2A, HELZ2, GCM2, FOXE1, ZBTB16, SELPLG, TGFBI, SKA1, PAEP, RARRES1, TNFRSF4, CD1B, HOXA11, SERPINA1, ZNF320, RELL2, LINGO4, VSNL1, APOL3, IL12B, ENTREP1, TUBB6, SYBU, SAA2, SEC16B, CPA2, ETHE1, CLMP, TNFRSF17, MDFI, NHLH1, LRG1, B3GNT3, PPARD, SLITRK6, BMP3, LILRB1, ELFN2, ARHGAP9, PIWIL2, GPR65, RETREG1, CPE, SYPL2, DAW1, CHRNA5, CNFN, SULF2, RAB3B, LYPD1, UPK1B, ZNF540, CLDN14, SLC1A5, IL17D, SPAG16, ANGPTL5, GLT6D1, MEIOB, CLEC9A, UCHL1, KCNG1, CACNA2D2, ARL14, LTF, FHAD1, TRIM71, PLEK, RND1, SHISA9, EDIL3, LTB, GABRB2, SYT8, RNF128, SNAP25, CPA6, CACNA1H, ZIK1, ANGPTL1, TRAT1, GPR158, MT1M, SELP, GABRD, CD300C, SCD, TSLP, LUZP2, GNA15, ZNF534, TMEM191C, TMEM255A, FPR1, SCO2, CFAP57, SYNPO, SNCG, FAM133A, KLK1, ACOX2, ADAMTS4, ANKRD29, TMEM63C, SH3BGRL2, ABRA, TMEM132C, SUSD2, CKMT1B, ANKRD2, DTX3L, OLAH, GIPC2, USH2A, CD300E, CXCL13, OLFM4, VIL1, MFHAS1, SLC22A15, BEND6, CTSL, CDH16, RDH16, MATK, TGM1, FBLIM1, NFKBIE, ZFP36, CHRNA9, NOL4, KCNN1, SLC25A21, ISG15, TNNI2, OMD, PRDM6, ALOX5AP, TRIM47, AKR1B15, SECTM1, CNDP1, UNC5D, HAS3, SH3BGRL3, RSPH1, GLRA3, SLC26A5, CDKN3, ZWINT, TNFSF8, BIRC5, TTC39A, CADPS, OR5P2, H2AC4, PARP14, IL40, CIB2, MGARP, CDKN2A, CCL2, RPS6KA6, SFRP4, PLCB2, BTC, IL32, KCND2, KRT4, CD6, DSEL, S100A7, EPHA8, WNT6, RRAD, CCL17, HOXA10, PLA2G2F, ERMN, CSF2RB, PECR, FSIP2, STAC2, GRIA4, ECM2, GPR68, PLAC1, SLCO1A2, NOCT, RSPH14, TMPRSS6, FABP5, SGCZ, RGS22, SH3TC1, MYT1, IGFBP5, LCK, SNTB1, PLAT, ADRB1, PDPN, C10orf71, TRIM15, LVRN, PCDHA10, HSH2D, CD27, UNC13C, PEBP4, ACSS3, TAS2R60, C6, SNX2, ANKRD34B, CAPN2, CCL7, HS3ST6, SEMA3B, CDH4, CD247, TENM3, GAPDH, SLITRK5, SPIN4, STING1, CHRNE, RGS17, FAM169A, LGALS2, CES1, SLC17A7, IL36G, TAS2R4, SIT1, SVIP, KCTD16, UGT1A10, KLK6, DCDC1, DIO3, PMEL, PRKN, IDO1, PCDH11Y, HOXC11, FREM1, GJC3, CCND1, DUOX1, ZNF493, S100P, MAFA, UPK1A, CA3, SLC7A9, LOXL4, C19orf38, TRPV6, PNPLA3, HRNR, SIPA1L2, CDK5R1, ADM, TTC23L, ERBB4, ODC1, CCL23, TBC1D24, ZNF415, SPIB, CHRM4, MTTP, OR9Q1, NAMPT, MOGAT2, NCAPH, GJA3, SAMSN1, TREML1, NGF, CYP2E1, FOLH1, LIPH, ZNF726, OSTN, FAM78A, HRH2, MYLK2, LYPD2, TLR2, PKMYT1, DEPDC1B, SCUBE1, NPAS1, LRRC59, SEMA3D, ABHD12B, APBA1, SHISAL1, CKMT1A, MYL3, APOBEC3A, EPOP, CCL18, FOXF1, VGLL3, ZYX, CACNA2D1, FZD2, DEFB103A, SOX2, ASIC2, TREML2, ACP5, ZNF418, SIGLEC10, MT1X, JAML, KRT36, GFRA1, DLG2, TPBG, ADAM23, CLTRN, IRF7, SELL, TLL1, CA4, NETO2, EVA1A, GPM6A, NTM, EFHB, RFESD, MOXD1, TOX, LGALS9B, USP18, OLFM1, CDYL2, SPRR2E, ELOVL3, HBA2, WNK2, SOX5, SGK1, RAB31, ZNF626, FGFBP1, BATF, CLEC2A, TMEM165, SLC6A11, ZNF583, PIK3C2G, SNX10, PCP4L1, PRLR, GAL, VEGFA, SMIM10L2A, CA1, SLC26A3, DSG3, RELN, GZMB, KCNG3, BHMT2, JAKMIP2, ZIM2, CRAT, DKK1, CRTAM, TGM2, DRD4, CIMIP2B, CARMIL2, HOXA6, UMODL1, HOXD13, SP5, PODN, ZNF285, NPIPB7, SPRR2A, SRCIN1, FNDC1, MX2, ARSF, XAF1, NPY1R, NRAP, CDH18, RECK, JAK3, ZP4, ZNF610, IFITM3, LILRB4, TSHR, P2RY10, SLAIN1, CISH, GAN, CALHM5, MTNR1B, IGFL2, SOST, MOGAT1, PKM, ZDHHC15, IGFBP3, TNFSF10, GRAP2, IL10RA, HPGDS, TNFAIP2, PCDH10, ELMOD1, ARHGEF26, TMC6, CXCR4, CLDN1, ZNF334, GDPD3, CD209, SPRR2D, PSG4, CYP8B1, BGN, CLEC3B, ACHE, FOXM1, KRTAP5-4, PRR19, COL6A6, DPP4, AADACL3, GFUS, HPCAL4, ECT2L, MMP23B, TXNIP, APOE, TAC1, IL4I1, SPRR2G, TMEM45B, PNPLA5, PRSS22, SLCO2B1, BAMBI, LRP1B, KIF1A, TEX15, IRF1, EPHA2, ADGRG5, COL22A1, ZNF578, ZNF528, TRIM22, DOK7, HYAL3, DKK4, ACKR2, ARPC1B, VN1R1, GSTM3, SERPINB13, FZD9, INA, DEFB4B, CMYA5, S1PR4, CTLA4, PLEKHG2, XCL2, ZNF471, PIK3R5, SSC5D, RGS9BP, BLM, ZNF257, ADAM8, NR3C2, ERICH2, CDC45, ADAP2, ITPRIPL1, ZNF366, NEURL3, CXCL6, HBG2, CD40LG, OGDHL, SYT12, IL26, ITK, NRTN, GLRB, CLDN23, TMEM72, CD200R1, CYP3A4, ECRG4, RTP4, PLEKHG7, MZB1, IL36A, DDC, INSYN1, STAT3, CYSLTR1, SACK1A, AMOT, COL21A1, ZNF429, GAL3ST1, LCE3C, HORMAD1, CD8B2, FAM171A2, GABRB3, PGLYRP2, CD5L, FOXP3, FCER1G, CNKSR2, PAIP2B, SYCP2L, NOS2, GALNT5, APOBEC3B, LAT2, SLAMF9, PROM1, CCN5, DNAH12, NYAP1, CEP55, EN2, TK1, ST6GAL2, GZMA, EPHA6, IL19, IRF8, RHOH, C9orf152, SCARA5, JAKMIP1, TBX15, FUT3, ADGRE1, GREP1, HOMER3, FGR, PCSK9, TMPRSS11F, CLEC10A, ZSCAN23, CHP2, SBNO2, TRIM58, PCDHGA8, CDK2AP2, HBEGF, SEC14L6, ELF3, FCAR, LCE3D, ZC3H12A, PHACTR3, KRTAP9-7, STRA8, KCNJ1, MAB21L1, H3C1, GSTM2, CIMAP3, RASSF6, CYP27B1, SSPN, UBASH3A, FABP7, CCL19, CLDN16, IYD, THBS1, HS3ST5, TAS2R3, CBLN4, SLCO5A1, IL21R, SLC4A7, AUNIP, COL6A5, MVP, HMGA2, PPP4R1, CXCL9, TLCD4, PDZK1, SCAND3, CHRNA3, CARD6, HCLS1, NLRX1, GXYLT2, SCN7A, ABCG4, TMEM132A, MYEOV, CDH12, RANBP3L, TMEM221, ARHGDIB, CA13, IFI27, CCR7, BEST3, DBX2, PHLDA2, MATN4, SPRR1B, PDE6A, CHN1, UGT3A1, CNTN2, IQCJ, SERPINA3, CDC42EP1, BMP5, MLC1, BCL2A1, TMIGD3, GP6, PLAU, HBB, MECOM, TAF7L, NPY5R, TSPAN8, NKX3-2, SLAMF6, FGD2, PLCZ1, TNFRSF21, AGR2, TEX11, POLR3G, DEFB103B, CLDN8, TIGIT, TNIP3, FCRLA, TRIM55, NR4A3, NUAK1, IL17REL, FAM111B, NTRK1, SLC52A3, OR2I1, SGSM1, SLC6A14, TNFSF18, LRIT2, ARC, FERMT3, DYRK3, PRSS21, SLC2A6, AQP3, CRISP3, MYOC, EHF, HELT, SLAMF7, HEATR4, KCNA1, NRG4, STMN2, MN1, ZNF492, SERPINB1, FPR3, CXCR1, RHOBTB3, UGT3A2, FAM234B, OR2A7, NALF2, FUT2, MACROD2, GLYATL2, LCE3E, DGAT2L6, CHRM1, ETNK2, TMEM232, RORC, KCNA7, UHRF1, ZFP2, OSR1, KCNK13, AQP5, SLC26A9, SIGLEC9, FA2H, EIF4EBP1, F12, WNT5A, HSD11B1, VMP1, CDH10, PCDH15, CACNA1S, GDF15, OXTR, GJB6, SERPINB11, HSD17B13, SLC18A3, AP1S3, GRIFIN, SCIN, MGST1, ST6GAL1, DYSF, XPNPEP2, GPR3, GRM8, CD69, ARHGAP44, GPR15, GGH, FAM180B, TIMP3, ASB4, MMP13, TIFAB, CLEC7A, NELL1, CCR8, FGD3, ANKRD30A, NKG7, P2RY2, BOP1, SPINK6, FER1L6, XCL1, PDLIM7, LIPN, CLEC4G, KRT17, PDE10A, AKR1C3, CSMD1, SLC16A12, IGLON5, ENHO, CARD18, CNMD, ZNF66, TYMP, PROX2, PALM, CLEC4C, PWWP3B, TBX20, CD2, TGFB1, CHI3L2, TNFRSF12A, OAS2, LGR5, SLC12A3, PRSS37, ABCB5, FASLG, TRIM10, HABP2, GPR171, KRT84, HERC6, TMCO5A, DENND2A, SEC14L4, ITGB6, CNTFR, PLA2G3, FHL1, PLPPR5, GJB2, SPATA24, SPRY4, PDCD1, TCIRG1, SGCG, ITGAX, SLFN13, RAI14, AEN, CHRDL1, HYAL4, RERGL, S100A9, CCL1, H2BC17, SLC25A48, MMP25, SHANK1, OR52I1, IFI44L, PM20D1, AWAT1, FADS2, ALB, TBX5, ICOS, ZNF256, GBP5, SLC4A11, LIPG, ZSCAN18, ID4, SOWAHB, ATOH8, HS3ST2, AGFG2, ULBP2, PDZK1IP1, GPD1, DTHD1, LGALS9C, P2RY4, RHCG, SOX7, CXCR3, LYZ, CDH26, ADAMDEC1, CDC25B, UNC13A, HRH1, PNP, PAX1, SCCPDH, NETO1, TBX18, PGF, CHAT, TNC, ADAMTS16, KLF15, RUBCNL, FGF22, HS3ST1, HAO2, PXDN, TREM1, CD244, ZNF737, MLKL, NMI, TMPRSS11A, LRRN1, CHST1, SPOCD1, KPNA2, IL27RA, DKK2, ELN, FOXP2, SP6, EGR4, ZBED2, KYNU, VWC2L, SLC5A6, MMP1, STPG2, IRS4, PDZD7, SEMA3E, GALNT8, SLC16A14, CMPK2, ZNF404, HBA1, ENO1, PTAFR, CPEB1, FXYD5, LPCAT1, ADH7, TEX101, SALL4, NUPR2, CALN1, FAM221A, ZNF135, SLC22A31, SNCB, ULBP3, CXCL8, SCN2B, PKIB, PRSS53, FMO2, ZNF772, HK2, CFB, CYP2B6, TXNDC8, ACTN1, MTCL1, SMCO2, KRT79, PDK4, ATP13A5, IFI35, ZNF229, BATF3, CYP2S1, ZC3H12D, SFN, SCGB3A2, DNAH8, IVL, ICAM5, DUOXA1, ACP7, LAMC3, OVCH2, ROS1, HS6ST3, ZPLD1, GSTT2B, GABRG3, ECEL1, OR2W3, CYP1A1, ENPP5, KCNT2, NRP2, P2RY6, CDKL2, ALOX15, CD53, C1QTNF1, H2AC16, HES6, LEPR, MFSD2B, CD177, AMBP, IL17C, MERTK, PLA2G4B, TMC7, SLC46A2, RGS20, MAP1LC3C, HTR3A, LAIR2, CCL22, TIGD3, LRRC4C, ZNF878, COL4A1, TMC8, CSF2, CDX1, MAPK11, KRT31, PRSS3, GSDMD, PHYHIP, PTPRQ, RBP5, FBN2, CYP2W1, TRPM6, CDH20, CYP1A2, CCNB2, TMEM108, HMGCLL1, FCHSD1, TNFRSF10B, H2BC14, C5orf46, AXDND1, GPR55, CATSPERT, PAX9, NTRK2, PLA2G4E, EBI3, HCAR3, HEMGN, CSF1, ZNF14, C1orf105, CNGB1, DCN, SAMD14, SVOPL, GRM1, CFAP74, HS3ST3B1, CCR2, ZAN, RGS16, RAET1L, SNX20, MMP19, ZPBP, RGMB, PCSK5, SLC9A3, PARP9, C7orf57, CNGA1, OLR1, USP54, GREM2, CCDC152, C20orf203, FRMD5, KRT6B, OTOGL, PROC, MSC, SRD5A2, SLC22A8, IGFL3, PARP12, WIF1, NMNAT3, IGSF10, RAC2, SEC14L3, TGFB2, CASP12, UPB1, ZNF208, CRABP1, ASPN, SYT16, EPGN, SLC38A5, GPR4, MSMB, IL2RG, PRRG3, PSG5, IL22, HOXA5, SCD5, FAM153A, HEPHL1, RASAL3, KANK4, ZNF91, S100A7A, MAST1, FSCN1, SGCA, SLC5A5, MPPED1, ATP2B3, RAI2, METTL24, CNTN6, ANK3, CYP27C1, FBLN1, CST2, HS3ST3A1, TPPP2, CGAS, LONRF2, CA2, SERPINB3, ACTRT3, IFITM1, ST14, NXNL2, KIF4A, ANKRD18A, VENTX, GNLY, RASGRP2, FUT6, FOSB, SPRR2F, TREM2, ZNF439, CPXM1, BIRC3, NOD2, SLC25A41, WFDC12, CD48, ZNF728, MEOX1, NUP210, MRC1, DRGX, NCAPH2, ITGB2, CYTH4, TEDC2, IL18RAP, NHLH2, CCDC110, MELK, GCNT4, TNP1, GSTM5, GMFG, LELP1, NXPE2, EFR3B, CCL20, CHAD, SOCS3, TENM1, LFNG, COL15A1, KCNK10, FAT1, GDA, TDRD5, CORO6, PIF1, CDK18, C14orf132, ELANE, CUX2, NPIPB6, SPATA9, MESP2, CADM3, PTPN21, CFD, MYO1G, CAMP, SH2D5, CHRNB4, CDH3, VCAM1, FAM227A, SDIM1, ULBP1, KLK13, TNFSF14, RBP2, GGT5, LRRC25, IL34, CRB2, FRMD7, ADH6, PRSS35, GLIS3, CH25H, CLSTN2, TEKT3, RUFY4, PTPRD, TMC1, TMEM132B, IFI6, CD36, GPRIN1, UNC5A, ZFP28, MPZL2, CXCL3, SYT1, DNASE1L3, DHDH, ADM2, PITPNM1, ZNF486, AURKA, KRT16, NFKB2, SERPINB9, IL10, ADCYAP1, FAM131B, HOGA1, ACSM6, CLDN3, TNIP2, LCE3B, CCR5, GAP43, ADH1B, C7, COTL1, CCL8, ZBP1, SHCBP1, GABRA2, C8orf34, SYCE3, CD300LF, SPRR2B, SERPINB12, CD164L2, IL12RB1, IL33R, ALDH3A2, DIRAS2, TAP2, CXCL2, ZNF273, ADAMTS12, ANKRD31, RAB40A, RPS6KA4, TMC5, TBXAS1, LTA, PI15, NCF1, GSTT2, S100A12, IL13RA2, LCE3A, CSRNP3, DLGAP2, GDNF, HOPX, CST3, DEFB4A, ODAD1, CLVS2, AURKB, PSCA, RNASE13, ZSCAN4, PRKG2, SLC25A25, ACOT1, OSM, TMPRSS4, SLC35D4, SLC22A16, EPHB1, FRAS1, CCR1, THEMIS, FABP6, CLEC3A, BCAR3, PYDC1, CYP4X1, SERPINA12, APOL4, ELAVL2, PTGDR2, TMPRSS7, GPLD1, SORBS1, STUM, SDF2L1, FMO5, H2AC12, LINGO2, CD28, TGM3, VWF, ACAN, FHOD3, AGBL4, CLCN1, SH2D1A, ADAM19, KRT24, KRT6C, IL13, LY6D, FOSL1, CFAP47, SLC20A1, KREMEN2, H2BC3, PLA2G4D, IFI44, ADAMTSL3, ZNF665, TUBA1C, NEUROD2, C1QTNF7, TNNT3, ZNF676, SERTM1, TNFRSF9, ADGRB1, CXCL11, FLG2, CXCL1, RRM2, PEG3, SIRPG, SOX6, CD1C, KCNJ15, COMP, RASSF9, IL12RB2, CEP126, TNFRSF1B, MX1, AKR1B10, DPP6, CRHBP, MAOB, SLN, CTPS1, PYHIN1, CHRNA6, STRIP2, PRKCB, PTP4A3, PKD1L2, LMO3, ANKRD34C, ZNF385C, KSR2, PLAUR, SPEF2, PNLDC1, SPMAP2L, RNASE3, CDC25A, AWAT2, PSME2, HUNK, KERA, PPARGC1A, KCNK6, LCE5A, CXCL17, ZNF727, CRIP3, TGM6, PROB1, TXNDC5, LGI1, IL20, PTPRE, HMGCS2, LCP2, S100A8, SRGN, ZNF730, OSMR, TCAF2, MGP, UGT1A7, SLC4A3, ZFP14, KLRF2, PELI2, C11orf96, CCDC198, C10orf67, WNT2, CTNNA3, CD3G, DOK2, HHATL, CD83, CD8A, AKAP5, MYOM2, C2CD4C, PSMB9, SOD3, WDFY4, HS3ST4, C2CD2, AIRE, GPX3, SELE, SOCS1, C12orf75, IL2RA, PAK5, ANKDD1B, LMX1A, ZNF835, ITGAM, USP43, ANKRD30BL, TMEM191B, IFRD2, WBP2NL, FAM13C, H2AC14, CDH22, PCDHGA3, ADAMTS7, MYH14, PDZRN4, CCER2, CYBRD1, SLC7A5, CSTB, UGT2A1, MCM10, EPHA1, OGN, BLACAT1, STEAP4, SERPINB4, JAKMIP3, MXD1, TNFRSF11B, MAP4K1, SLFN12L, CNTN4, TTC7B, PRR9, CAPZA3, HPN, FREM2, F3, ZNF214, IFI16, DLK2, GPR15LG, CD180, ZNF385B, KRT6A, RELT, CARD11, IL24, DSC2, CEACAM21, MILR1, MS4A7, CCNA1, ANXA13, AQP9, SPRR1A, FAM25C, MYBL2, FAR2, PTGES, FOXO6, IRF9, PTPN7, PLSCR1, C12orf56, BCO1, MICALL2, DLGAP5, LDLR, CCL4, LIMD2, H3C3, TF, LILRB2, AGTR1, EGFL6, CYP39A1, VWA1, ENKUR, NPM3, CLCN4, CFAP107, RGS6, GPR12, HRH3, OTOF, ST6GALNAC1, CSMD2, CORO2B, CHRM2, TMEM8B, TPSG1, DOC2B, MMP16, LRFN5, CHAC1, SPRR3, IGFL4, HTR3B, MMP3, TRDN, RNF212, RANGRF, PLLP, TREX2, SRXN1, EDN2, MSN, LYN, PAK3, GCNT3, APOL1, CCL5, PLXNA4, KLHL6, ZNF667, CD96, PLD5, FAM43B, FLG, HLA-DQA1, SLC4A8, KLHL5, PLBD1, LYNX1, BOC, CCR4, CELF4, OSR2, IL37, CKS2, TXN, PAPPA2, SLC22A10, PSG7, RELB, SHISA2, JCHAIN, CD3E, GALNT6, PADI4, OAS3, H1-1, ALDH1A3, TNFRSF10A, LYLDT1, EPHB2, KRT75, FZD8, FLOT2, RGS1, IRAK2, STK31, CCL3, UPP1, GSX2, CFAP90, POPDC3, ALDOB, ASIP, FBXW10B, RSAD2, SPAG17, HNF4A, LCN2, WDR72, IL38, IFNE, ITGAL, PLA2G2A, SLC8A1, CLVS1, CCK, KRT14, SLC16A3, GNG4, AR, TG, TRIM40, GPRASP1, PRSS27, LURAP1L, CLEC1A, PCK1, KCNMB4, SERPINE1, SYT5, TAFA3, CST7, MMP9, GSG1, TTC24, SPOCK2, AIM2, PPP1R16B, LRRC9, MICU3, GJB4, EGF, SSUH2
